Source: Rummagene, which extracts columns of genes from supplementary tables. Genes are given as human symbols even where the study used another organism, and not in the table's order.

Genes (5): IL6 IL13 TSLP GAPDH CCL17
Column: molecules-25-02003.nxml--Primer
Caption: at 72 °C for final extension. The primer sequences for amplification are listed in **Table 4**  Primers for PCR amplificationIL-6IL-13TSLPTARCGAPDH

Paper: PMC7221768
